Gene lists read by software from the paper's tables and supplementary files (Rummagene). Names were converted to human gene symbols, whatever the organism studied; row order is not kept.

Genes (44): USP4 UBE2D2 PPP1R2 CFLAR RGS2 PRR3 RPL29 UQCRC1 RNF103 FRZB TSNAX SARS1 LCE2B TBL3 TNFRSF1A EIF3H SAT1 TUBA1B STMN1 MX1 FPR1 SREBF1 GLRA2 ZEB1 ACTG1 TTR FTL VBP1 TMSB4X ARF5 ACADVL NACA RPL36A NNAT AQP7 FTH1 P2RX1 FIBP DDX42 SEMA4D GNL1 MST1 B2M ZNF24
Column: ar1018.nxml--Unnamed_1
Caption: analysis are either directly or indirectly associated with immune modulation and autoimmune disease (Table **4**)  Genes that distinguish children with active juvenile rheumatoid arthritis in discriminant function analysisFTLRPL37GRANULOPHYSINSLC2A3PHDCVSNL1TGFB1IL-8RIGGOTF1SORLASR-BP115-JunAPOJIL1RNTFIISHPECT1IL3BP1

Genes (12): VSNL1 SORL1 TGFB1 NFIL3 RPL37 SLC15A1 FTL SIGMAR1 IL1RN CLU POU2F1 HDC
Column: ar1018.nxml--Name

Paper: PMC400410
